Paper: PMC13665474
Source: Rummagene, which extracts columns of genes from supplementary tables. Genes are given as human symbols even where the study used another organism, and not in the table's order.

Column: v1.xml-Table_1-Protein_ID
Genes (6): A1BG, AMBP, C4BPA, ERVMER34-1, ITIH4, SERPINA3
